Paper: PMC10122280
Gene lists read by software from the paper's tables and supplementary files (Rummagene). Names were converted to human gene symbols, whatever the organism studied; row order is not kept.

Column: 13046_2023_2659_MOESM2_ESM.xlsx-List_of_primers_for_qPCR-List_of_primers_for_qPCR
Caption: RNA was extracted and purified using TRIzol (Invitrogen) according to the manufacturer’s instructions, and **1**  Additional file 2: Table S1. List of the qRT-PCR primers
Genes (10): YAP1, DOCK5, TGM2, CCND1, MAP2K6, NUAK2, GAPDH, PRKCA, CDK6, PIK3CB
